Paper: PMC3556007
Source: Rummagene, which extracts columns of genes from supplementary tables. Genes are given as human symbols even where the study used another organism, and not in the table's order.

Column: 2008-2231-20-58.nxml--Formulation_code
Caption: The magnitude of coefficients observed for 1, **2**  Characterization of ziprasidone HCl gastroretentive formulationHardness (kg/cm2)F1F2F3F4F5F6F7F8
Genes (6): F2, ATP5PF, F7, F8, F5, F3
